Paper: PMC11315658
Source: Rummagene, which extracts columns of genes from supplementary tables. Genes are given as human symbols even where the study used another organism, and not in the table's order.

Column: ijmm-54-04-05405.nxml-Table_I-Protein
Genes (10): ANO1, ANO10, ANO2, ANO3, ANO4, ANO5, ANO6, ANO7, ANO8, ANO9
